Paper: PMC7145443 (part 2 of 2)
Gene lists read by software from the paper's tables and supplementary files (Rummagene). Names were converted to human gene symbols, whatever the organism studied; row order is not kept.

Column: EMS85881-supplement-Supplementary_Tables_1_26.xlsx-Table_S17-Ensembl
Caption: We found associations for 438 discrete genomic regions (Figure 1, **Supplementary Table 1**)
Genes (1393): EVC, IFRD1, MAGI1, TFAP2D, ABCG8, IP6K2, EFEMP1, SLC38A6, TSPOAP1, ATP10A, PRDM2, ZNF184, FBN2, TCL1A, PKD2L1, PCDHB8, RANGAP1, R3HDM2, DCBLD2, EIF1B, SEC23B, TMEM134, TPPP3, ZNF462, GJC3, ZBTB32, SKA2, ZFHX3, OR6C3, IQCF1, CYP2D6, ZNF277, RBBP7, CAMSAP2, RPRD2, RBM45, VTI1A, MRPS27, GSDMA, CHDH, NIT2, EXOC6, ZNF14, FAM13A, THBS4, SRA1, DLG2, CDK2, FLAD1, RUNX1, HMGN4, ZNF607, ELSPBP1, API5, FLT1, NFAM1, VSX2, PHRF1, ZNRD2, PBX1, MAFF, ST3GAL4, NDUFA6, MEX3B, FNDC3B, CDKN3, ARIH2, GRM3, ZCWPW1, ACVR2A, DIAPH1, FADS2, FAM76B, OR6C68, PLXNA2, ARL6IP1, PTPRC, RIMBP2, FAT3, SNRPC, ACKR5, DDX3X, MBLAC1, PRPF40A, DDIT4, HTRA1, FOXC1, TLL1, DCAF5, CCDC137, ZNF354B, LPAR2, NLGN2, NFIA, TOX, CACNA1I, SLC39A13, HAT1, TRIM8, MTX3, H4C8, SENP3, POLR1F, PPARGC1A, SIX1, RP1L1, PTPRN2, ATP13A1, FSCN2, COPZ1, SLC68A1, DLC1, TMC1, ATM, ZNF454, TEF, KNL1, SLC15A1, ATN1, PLEKHO1, MICU1, DYNLRB2, FXYD2, IGFLR1, ZSCAN21, ANTXR2, UBQLN1, WBP2NL, ASAP1, CUEDC2, CHRNB4, ADGRL3, PCDH9, LHX4, DUS1L, KIF3A, PCDHB2, COBL, LRIG2, SLC6A1, PIAS4, CARMIL1, LACTB, OR6C1, AGBL2, H2AC6, CHD3, PCDH18, ANP32E, NUP37, QKI, ZNF516, PZP, SIX6, OR6C2, ZSWIM6, CRYGN, MLH3, HGS, RPP14, ACSM4, CR2, PHLDB1, ITGA7, TFAM, FCF1, PTPN6, SCGN, IP6K1, SPDYE3, SUFU, ANAPC16, ARL11, RRP1B, RIPOR1, COX10, ADCY5, EPHB2, LIME1, RBM25, NFATC3, ETNK1, GOLGA8B, RDH16, GPX6, ZSCAN23, TBL1X, HRG, PLXNA4, BMP4, PCDHB7, ZBTB4, TEX14, GPC2, SUOX, ZMAT3, THSD7A, PAN2, FBN1, NACA2, SLC17A3, ZNF76, VEGFA, QSOX2, COL6A1, OR6C65, SIDT2, TAFA3, FXN, CAV1, HLA-DRB5, BTN1A1, FAM180B, ATP6V1E2, DSE, EFNA1, POT1, PGBD1, PITPNM1, CARMIL2, PMEL, ST18, VRTN, CREB3L2, GSTP1, SLC12A4, H4C3, ALKAL2, RGR, SLC14A2, ATP2A3, TNKS, RBMS3, ANKLE2, SLC2A4RG, DOK2, MAP3K1, SCYL1, METAP1D, CCDC57, ZNF605, SMNDC1, PDLIM2, CCDC38, CSRNP3, APBA1, PRPF3, DZANK1, SZT2, STAT2, L3MBTL4, DNAJC13, KLRG1, ADAMTSL1, PPP1R3B, THOC7, NTN4, NPM2, LIN52, FAM168A, DOCK4, APH1B, PODXL2, MSI2, ZNF608, FNBP4, HDGF, GNGT2, LRRN1, GPR25, IL23A, PHF20, LOXL1, MYBPC3, ZNF839, H2BC13, PLPP2, TRAM1, PDE6G, ORMDL3, MCM2, DNAJC14, PXDN, LIPG, GDF11, GDF5, NICN1, DENND5B, TIGD2, RB1CC1, ME3, ZBTB38, LRRC23, ZGPAT, ARL16, OTUD4, MEF2C, TYRP1, RPS26, PRRX1, SCRG1, MYOZ2, TRPM3, H1-5, PGF, MRPL28, PKD1L1, BMP2K, UTRN, USP50, DDB2, FRA10AC1, CPNE1, FGF10, KLHDC8A, WDR86, CINP, SCAND1, BCOR, RDH10, CABP5, TIGD1, PSEN2, EPAS1, ESYT1, EFHD1, SCN2A, ALKAL1, MSRA, CTNND2, PLA2G6, ZPBP2, TSC22D4, FBN3, SMARCC2, ANKRD52, PRSS55, GCC1, MN1, ITPKB, MTCH2, SHISA6, NFS1, CCDC88A, LCTL, PHB2, CDK5R2, MCM7, CTDSP2, NEBL, CHRNB1, SPSB2, H1-4, FBXL20, NR5A2, KIF9, CEP250, MOB2, PKHD1, LRFN5, DCTN1, SETBP1, PRPF6, RPS15A, NDUFS3, GIN1, EIPR1, OR6C74, SLC16A1, RAD51B, MTMR9, MKLN1, FAM124A, NBEAL2, DGKA, CR1, EXPH5, MOS, CELF1, CLU, SLC17A4, MST1R, ZCCHC14, ARHGEF17, ACYP2, RBX1, ZNF101, TPRA1, FDFT1, CERS4, DPEP3, IKZF3, RABEPK, ATP2C1, PLCH2, WWOX, GLOD5, ZBTB7B, OR6C70, RBM6, SCAP, ANK3, SLC30A10, PPP6C, PMM1, CDKAL1, RASSF2, ZNF142, FCHSD1, EBPL, IKZF4, EMB, MXI1, RBM5, PIK3CA, CHRNA3, ASB1, ATXN7, PTPN23, KLF17, SLC17A1, ULK4, TRIM38, PSENEN, LTA4H, KPNA3, IFT54, NCAN, SLC15A3, CDHR1, SNU13, DRD1, ATXN3, TFAP2B, EFL1, TDRD7, MCU, HNRNPA3, BCL11A, FRMPD2, CMC1, AKAP6, SMOC1, PPARA, CHRND, DENND3, SLC22A23, PDK4, SGSM3, PAX6, SDR9C7, TKTL1, TMT1B, ARFRP1, GXYLT1, PRMT7, PPP4R2, CD68, MYO1D, DSCAM, CCDC89, USP5, SLC9A5, GCKR, POGLUT3, ZDHHC9, CXCR5, GPR152, THRB, NOD1, PACSIN1, ZMAT4, HIVEP3, IRX5, AP3M1, NDUFB1, EPB41L1, FHIT, KCNA6, ACAA2, CILP2, LATS2, PCDHB1, OR2AE1, PCBP3, COQ8A, ESYT2, RORB, PEX5, CHADL, SETD2, H3C12, XKR6, OIT3, RHOA, PHF21A, PRSS16, VSX1, ZSCAN16, PPHLN1, A2M, FKBP7, ZHX3, THY1, MAP1LC3B, TARS2, C4BPA, SLC3A1, TSSK6, EEPD1, WNT10A, ZNF891, RGS18, TRIM4, TENT5A, TPSD1, BEGAIN, PYM1, ZNF281, GOLGA3, SETMAR, CD55, RNF26, CUL5, ADAMTS9, TOP1, ZIC2, GCLM, PSMB10, TMCO1, PRL, TOX2, EXD2, CLCN7, ESRRG, RGS3, PHB1, DEFB136, TSPAN10, SLC39A5, H2BC12, BANK1, PHF5A, RANBP10, SLC7A3, CDKN1B, GUF1, TGFBR1, ZSCAN12, ETV3L, ARMS2, DEFB135, YJEFN3, ZNF664, ALDH1A1, DPEP2, PSMC3, DOCK9, KRTCAP2, PARD6A, SLC25A45, TSHZ3, MAP3K11, BEND4, CSMD1, UBD, COL8A1, CFAP36, CELF4, PCDHB3, ALPI, SLC25A10, DNAH9, CNTROB, SIX3, ZFP30, A2ML1, SNTG2, PHF19, GATA4, ROMO1, TKT, RELL2, PHACTR3, SPAG4, PDE3A, HCN1, TSPYL4, NCOA2, FAR2, ACP2, AFF1, ZC3H7B, ZNF322, MAPT, CHFR, CORO1B, TAF6, GMPR2, ZKSCAN3, ARHGAP27, CELSR3, UNKL, CD34, PRMT6, CHRNG, SLC39A8, STAT6, SOX7, CPZ, SIX4, SLC4A4, SLC25A17, CR1L, NEDD8-MDP1, NUAK2, APOE, ST8SIA1, SEMA3F, ANKRD9, L3MBTL2, PDE6C, FGF11, SSBP3, AUTS2, EXT2, ZMAT2, PHLPP2, BARX2, RBM39, MARVELD3, TNRC6C, KAT5, LRRC38, DGKE, OR2B6, TTC17, STAU2, TJP2, PGAP3, PCDHB6, CAMK2N1, LRRC36, GK2, L3MBTL3, PHETA2, GAPVD1, VAV3, BICC1, BIRC6, CHD7, GC, AGR3, LCORL, ENSA, NAGA, ABTB1, KATNAL1, PSME4, PCDHGA1, SNTB1, HSF2BP, ZNF3, MCHR2, C1S, DPF3, CCDC66, ANKRD10, CHMP4B, CHST14, XPNPEP3, MADD, YIPF4, GLRX5, XPO6, NR1H3, TRIM40, MAGI2, TBX2, CDC42BPB, NYAP1, PA2G4, C6, PPM1A, STMN3, ZFP2, KCTD6, PLEKHA3, HMGN5, ARHGEF3, ITPR2, ZNF391, FLI1, CNDP2, TRAF3IP2, PTPRR, STK35, ERC2, POLR3H, CNGB3, SLC17A2, CS, POLR2A, RAB18, TPI1, GMDS, ST13, BMP2, NFIX, SLC8A1, OR2B2, PLA2G12B, ANKRD1, RPS6KB2, LHX3, LRRC2, SLC16A3, PREPL, OGFRL1, LRIT1, BSN, TOMM70, POLR3F, H1-1, TOMM40, NT5DC1, LBX1, FBXO11, KCNQ5, MMP16, ACAT1, ABI3, MED24, C5, APOC1, CREB1, ACADS, CLYBL, CACNA1D, PNMT, GABRB3, EMP1, TAGLN, H1-6, MAPK8, SIX2, NPPC, TMEM102, RAPSN, TOR1AIP2, PPFIBP1, CNPY4, GSG1L, GHITM, ZIC3, TMTC4, BAHD1, ATP6V0D1, SLC4A11, LRRC3C, CWC27, PCDHB15, PCDHB11, GLI3, GTF3C6, ZIC1, MAF, LYN, ESRP2, SEMA4D, STARD3, RPS27L, TSC22D2, FABP2, HAL, CTNNA2, SLC16A10, CA12, RAD51, MBD5, ANKFY1, XPO7, NUP160, SYTL2, ARL6IP6, TMEM18, MGLL, ZBTB2, PTPN5, GATAD2A, GMIP, HAPLN4, ADK, DIPK1A, MAU2, MTMR4, FOXP1, SESTD1, RXRA, OR6C6, CTNNB1, CENPT, NTRK2, MFHAS1, AKAP12, PCDHA1, GOLPH3L, ZDHHC1, ITPA, HSF5, TCF20, CBX5, SYTL3, PRSS3, GRIK1, SCAF11, BARHL2, PRICKLE1, FADS1, ZNF573, CARD10, RBFOX1, PPP1R1B, CYB5D2, TNFSF12-TNFSF13, DDX5, GAL3ST4, RNF123, CRTAP, TOR1AIP1, FAM167A, MAP1B, PSD, KAZALD1, PMFBP1, FST, TMEM72, STAC2, RASA2, RNF150, GRM6, STK36, SNRPF, MST1, LTBP2, TSPYL1, RPGRIP1, SLC7A6OS, FSHB, SNX17, LRIG1, NEDD4, ETS1, PCDHB5, SYT14, SLF2, ADGRG7, ARID2, KLF9, ADAMTS7, POMP, ERI1, NPC2, WDR25, MYCL, COL4A3, ZNF540, PPM1E, FEV, AZGP1, GRB7, TAFA4, COQ5, RGMA, VCL, ERG, EFNA3, ACD, GPC6, OR6C4, RPS6KA3, TDRD9, RNF43, ELOVL7, EML6, PLCG1, FASN, C1GALT1, LRRC4C, PEX14, SLC38A1, ARHGAP18, PLA2G15, LCAT, SLCO3A1, TGFB2, RPUSD2, SLC4A5, QRICH1, PILRA, FTCD, UBAP2, BMP3, FERD3L, NPIPB7, IGF1, OSBPL6, PKN2, PCNX3, ECM1, RBP5, SOX18, PHOSPHO1, UBE2G1, RBMS1, KCNAB3, TNFRSF6B, PRKG2, TLX1, MPDU1, SPDEF, ANO8, ARHGAP22, DCAF4, SMAD6, KLF15, STAG3, PLEKHA1, TBC1D23, MORF4L1, POLG2, BAZ2B, PI15, MTHFD1L, OR9K2, SETDB2, PDXK, TOB2, ZNF770, ABI3BP, NFE2L2, ZAN, MAD2L1, GJD2, ADAMTSL4, NFKB1, MED1, BCAS3, H2BC5, GRIN2A, BTN3A3, SDR16C5, TFG, CPOX, SLC25A2, WNT7B, PPM1B, RIMS1, TSNAXIP1, PDE5A, EGR3, DAGLA, PSKH1, CNPY2, SNAP91, ZP4, ITGA4, FEN1, EBF1, AP4M1, APH1A, NUTF2, H4C11, PTPRJ, CXXC5, RFXANK, DSCAML1, EPO, TMEM45A, PFKFB4, PCSK7, ERBB3, CCDC154, PAFAH1B2, COQ10A, LBH, ZCRB1, LRPPRC, ANXA3, GNB3, H2BC15, YIPF5, B4GALNT2, SLC24A2, ARL15, BTN2A2, GRIA4, INKA1, SYT6, ADAMTS20, SLC10A6, MNAT1, NCAPG2, EEF1E1, TIMELESS, TTN, DCAF12, BLOC1S2, HDAC3, PAM, DOCK3, KIRREL1, MCTP2, PTCD2, CLVS2, TRPM1, ANKRD28, CAMKMT, OTX2, ACTG1, USP2, ABT1, DYNC2I1, MMP2, KPNA2, SLC50A1, CCDC9, PBX4, CCDC12, PROX1, GPR37, WNT3, NDUFA13, HHIP, ELOVL3, KSR2, PCDHB9, KCNJ5, SMG1, CSDC2, TFAP2A, CADM2, PGAP6, ALPP, SYN3, NFKB2, AMDHD1, TNFSF12, IL17RB, SLC35E4, PIK3R4, DYNC1I1, PNPT1, KLF12, GRAMD1B, MYCN, BOD1, GFOD2, SIK3, GUCY2D, H1-2, AIP, ATP1B2, OCA2, TRAF1, SMPD3, RAC3, OPCML, ZNF652, MRPL24, CTRL, PRDM8, P2RY6, DLK1, EED, AP1G1, AXIN1, CLDN23, NTM, MON1A, IGSF11, PTPRCAP, APOC3, KCTD16, GPD2, TCF7L2, RASGRF1, HDGFL1, PXK, C1QTNF4, KCNH6, ALDH9A1, SAV1, PSEN1, CYP26C1, ERBB2, UBE2I, SH3PXD2A, TRIP11, RASGEF1B, KLHL18, NKX2-2, ABCA4, KCTD19, USP4, GMEB2, SDC2, DYNC1I2, TREH, TCP11L2, EPB41L4A, LRRC45, PRSS35, MCHR1, NEUROD2, GDPD1, TCF4, FGF5, SLC45A4, PRDM13, BTN2A1, GBF1, DDX28, MUC22, ZNF165, TECPR2, ANGPT1, ACAD11, IGSF10, RALY, TSC22D1, SLC6A13, MEI1, PHF11, DDX6, OSBP2, PCCA, ADD3, RNASEH2C, PCLO, NFYC, GLIS1, BLK, NECTIN2, EZR, PCDH7, FRK, TP53AIP1, B3GNT7, AGRP, CTBP2, CCND1, DYM, UBA7, SPTBN1, CAP1, BHLHE23, BPIFC, DUS2, TMEM98, HSPA5, NIN, HFE, ANKRD42, CTSB, PPIP5K2, DDX59, ST3GAL3, VPS18, SHBG, CKAP4, CDRT15, TCAP, GPR19, UBE2R2, USP53, ABHD6, CDHR4, H2BC11, ARL3, BPTF, GALNT7, ERGIC3, SCARA3, MPPED2, LTBP3, RCBTB1, HNRNPD, EIF4E2, SH3YL1, RREB1, TCL1B, PTH1R, DLL4, ZNF793, RNLS, MTMR3, RAB8B, POU6F2, HS6ST3, TRIT1, JPH3, PICALM, EP300, PCDHB12, RELT, RARB, H2BC4, PLA2R1, CLSTN3, IL4, SLC6A9, XPNPEP1, ARHGAP32, TSPAN8, SLC7A6, MCL1, ZFYVE1, NSF, PLEKHG4, KDM4A, FAM110C, PDE11A, CABP2, ECEL1, ZKSCAN4, ZNF366, BTN3A1, NPLOC4, ZNF10, FRMD8, ZNF621, MYO5B, ZNF268, BIN3, GNPDA2, PITX3, CD63, HSD11B2, CD14, RAB5B, LARGE2, SUSD5, TNRC6B, FBXO7, CABP4, TMEM161B, CTCF, DAG1, CCNC, SPEM1, PTBP1, TAF7, TTC8, XRCC6, NOG, DEFB134, ACO2, SCAI, CD46, LY86, DIS3L2, TMEM184B, CDH2, RRAS2, YPEL2, GSDMB, ERLIN1, SLC17A5, ASCC2, RPS20, CCDC25, ALPG, RPS6KC1, ENTPD5, KIF14, BLOC1S1, GLIS3, SPI1, ANKS1A, METTL25B, BMPR1A, EDC4, PLAG1, CAMKV, CAV2, LRP1, TRUB1, RTKN, CA14, NUFIP1, BAIAP3, SERPINE3, IGF1R, ACP1, CALN1, CNTNAP5, BICRA, CREBZF, CCDC90B, KBTBD8, OR6C75, PLXNA1, PAX2, COL6A2, TASOR, ACTC1, CDK12, VPS45, ASPG, NFATC1, SGK1, SEMA3A, PCDHB4, NAA11, RERE, NALCN, PPP1R13B, CPSF2, SFXN3, SPACA3, MFSD2A, TMED10, CHST1, LRIT2, UPK1A, TRIM37, TMEM119, BTN3A2, MAPK8IP1, CD47, HS3ST3B1, REV3L, MMP19, OR6C76, IGSF22, TMEM229B, SUGP1, SACK1F, ZNF140, NPAT, PDHB, KBTBD3, NKAPL, ZKSCAN1, ZEB2, ALDH6A1, ACTR1A, SUPT4H1, VIPR2, CA8, AKAP13, AXIN2, MRTFA, TRAIP, YAF2, DCN, KCNMA1, DNAJB12, METTL15, MGAT5B, CYP26A1, TFAP2C, RORA, NR1D2, APOLD1, LYL1, ROBO1, CRIPTO, RCN1, MAMLD1, ST3GAL6, COL5A1, POM121L2, PTPRF, NEUROD4, FXR2, NRIP1, DCXR, LAMA2, DDRGK1, GPHB5, KIF21B, PBX3, VWA5B1, LNP1, KCNA4, ZZEF1, MAD1L1, SLC25A12, CHCHD7, EIF2S2, TPM1

Column: EMS85881-supplement-Supplementary_Tables_1_26.xlsx-Table_S19-Gene
Caption: We found associations for 438 discrete genomic regions (Figure 1, **Supplementary Table 1**)
Genes (55): CPSF2, CEP250, POLR3H, RGR, LRRC37A2, PGBD1, RBM6, ZSCAN23, OR2B8, LNP1, C1GALT1, BIN3, THOC7, PRMT6, PLEKHM1, LHX4, PCDHA13, TRAF1, AFF1, L3MBTL2, WBP2NL, MTCH2, FRMPD2, KLHDC8A, MRPL28, DCBLD2, RNF123, PCDHA9, CCDC154, COX6B1, STAG3, BTN3A2, NIT2, ZNF462, CCDC32, DCXR, ADD3, HSD11B2, MAPT, ZBTB32, ARL16, CHDH, TDRD9, CSDC2, PRSS56, MCU, EIF4E2, PTPRCAP, TPRA1, CRIPTO, MST1R, ZNF322, CCDC137, LRRC37A, PCDHB8

Column: EMS85881-supplement-Supplementary_Tables_1_26.xlsx-Table_S20-Gene
Caption: We found associations for 438 discrete genomic regions (Figure 1, **Supplementary Table 1**)
Genes (116): BAIAP3, PILRA, RANGAP1, CCDC12, MYBPC3, NDUFB1, EIF2S2, CXXC5, MVB12B, KANSL1, CELF1, LCAT, MTMR9, ACP1, ADD3, NT5DC1, LIME1, TRADD, PODXL2, ANTXR2, CD7, MEF2C, POLR2A, TJP2, TNFSF13, CEP250, ARL16, FBXL20, RBM39, NR1H3, UBA7, CLCN7, STAT2, TOR1AIP1, LPAR2, DNAJB12, C2CD5, MCM7, ASB1, HGS, IGF1R, TRAF1, ZKSCAN1, CEP95, PHF19, AIP, PLEKHA1, UBE2I, TMEM98, LBH, MTMR3, ZNF281, MSRA, CRTAP, XKR6, DDX5, PHOSPHO1, GSDMB, SNU13, TAGLN, CTSB, PCSK7, PRMT6, KLRG1, CORO1B, ABTB1, SIDT2, NIT2, IKZF3, CYP2D7, PHF11, PPP1R1B, TEF, CNDP2, SNRPF, CHRNB1, NSF, RBM6, CCDC134, CCAR2, TDRD9, LRIG1, CNPY2, GATAD2A, HAT1, DLK1, L3MBTL3, L3MBTL2, MEI1, NPLOC4, TMTC4, MICU1, CTNNB1, LATS2, MXI1, ANKRD9, GNGT2, DUS2, SPI1, APOLD1, CDK12, SYTL2, PCCA, COL6A1, ZGPAT, NPAT, RDH5, BEGAIN, MED24, SPPL3, NUAK2, CTSD, CHD7, TFG, SLC16A3, ATP13A1

Column: EMS85881-supplement-Supplementary_Tables_1_26.xlsx-Table_S21-Gene
Caption: We found associations for 438 discrete genomic regions (Figure 1, **Supplementary Table 1**)
Genes (125): CTDSP2, ZKSCAN3, ZNF605, OR2J2, ANTXR2, SHISA6, CMSS1, ADAMTS7, FRA10AC1, CHST14, FLOT1, PAX2, NR1D2, TAGLN, ACTG1, ZSCAN12, APH1B, PCDHB8, CENPM, PCCA, RPRD2, TENT5A, KCNJ2, TRIM27, CCAR2, PCDHB16, MAPT, H4C11, ALKAL2, GOLGA3, NLGN2, PDE5A, SLC45A4, PSMC3, OPCML, H2AC14, SNTG2, PLCH2, ARHGAP27, NFE2L2, BMP4, POMP, HMGN4, SYTL2, LHX4, H2AC6, HLA-F, CHFR, LRRC2, FLT1, VSX2, IER3, FBXL20, PCDHB13, ZNF165, PBX1, FBN1, ATP6V1E2, NTM, H2AC4, ZNF281, PPP4R2, PRMT6, UBE2I, LHX3, CHD7, APOC1, DSE, DYNC2I1, PCDHB11, SCAND1, SCAP, SLC30A10, CYP2D7, GOLGA8B, POM121L2, ZNF322, ZFP57, ALPG, H4C8, OCA2, TAPBP, ARMS2, ZKSCAN8, HLA-E, TMEM102, PI15, MAD1L1, H2AC15, H4C12, HLA-G, VIPR2, CLCN7, TTC17, SLC6A13, KATNAL1, KNL1, EFEMP1, ZNF354B, H2BC11, ZBTB22, KANSL1, HLA-B, GMEB2, RRP1B, PDE11A, HDGF, PGAP6, PCDHA1, TLX1, PRAG1, ANK3, OR12D3, ULK4, EBPL, ZBTB32, ABT1, RCBTB1, CRHR1, HFE, PPM1A, L3MBTL2, ACAA2, RASGEF1B, PCBP3

Column: EMS85881-supplement-Supplementary_Tables_1_26.xlsx-Table_S22-Gene
Caption: We found associations for 438 discrete genomic regions (Figure 1, **Supplementary Table 1**)
Genes (272): APOC1, H2AC12, CD34, FAM13A, ANP32E, ADAMTS9, ELOVL3, CNBD2, CLU, ARID2, TOX, ARL11, BICC1, BTN1A1, PDE6G, ANTXR2, PRSS56, FBN1, DLG2, RBM6, FRMPD2, ZSCAN23, H4C8, IP6K1, APH1B, PZP, SLC17A4, TJP2, NSF, SNTB1, HFE, EP300, HGS, MED1, SEPTIN9, BPTF, DRD1, AKAP6, FBN2, MTMR4, CAV2, ZNF322, LRPPRC, PTPRF, POLR2A, ARMS2, CADM2, TTC8, GPD2, MVB12B, DAG1, ZNF366, THRB, GRIN2A, XRCC6, H2BC15, BOD1, CDH2, ZSWIM6, NR1H3, LOXL1, DSCAML1, RAD51B, FNBP4, POLR1H, GNB3, PRAG1, TMCO1, HSF5, PCCA, LARGE2, COBL, UBA7, TSPAN10, SETMAR, CTNNB1, B4GALNT2, SLC14A2, GATAD2A, NECTIN2, ZMAT4, WBP2NL, POM121L2, GPX6, DNAJB12, EFEMP1, ZIC2, NTM, MSI2, MEF2C, TCF7L2, RNLS, BTN2A1, KIRREL1, GBF1, SPAG4, TEX14, GRIA4, SIX6, ZSCAN16, USP53, LYL1, SEPTIN4, XKR6, RORB, BTN3A1, ERLIN1, FLT1, MTCH2, PRRX1, ZEB2, LRRC4C, MYO1D, NDUFS3, FEV, ASB1, VEGFA, SHISA6, MYO5B, ZNF281, WNT10A, LAMA2, LRFN5, GRM3, TFAP2D, KCNMA1, EXOC6, HTRA1, CD46, TFAP2B, API5, SIX3, SEMA3F, KCNA4, LTBP2, STAT2, TOMM40, PHOSPHO1, RALY, COL5A1, MYCN, HAT1, PHF20, PGBD1, PSMC3, HNRNPD, ZSCAN9, NFIX, ERI1, TEF, H2BC11, GRIN2B, KBTBD8, PMM1, NPLOC4, CHRNG, CARMIL2, HIVEP3, BTN2A2, PRL, CACNA1D, CDKN3, ARHGAP32, CAV1, SEPTIN3, NOG, CPNE1, ADAMTSL1, TCF19, NCOA2, H2BC13, KCNQ5, H2BC12, RCBTB1, PPM1A, TMEM72, MFRP, SCAF11, BEGAIN, RASGEF1B, ZBTB38, PKHD1, MRTFA, SLC39A8, PHF5A, C2CD5, GK2, MEX3B, PCBP3, GPC6, TGFBR1, NRIP1, HMGN4, USP4, PTCD2, PTPRR, RASGRF1, C4BPA, CWC27, ALKAL2, SCN2A, FAM76B, DYNLRB2, SIX1, SLC22A23, IFT54, BTN3A2, CNDP2, BLOC1S2, L3MBTL3, MUCL3, TSHZ3, VIPR2, TRAIP, MAPT, CAMKV, ZNF652, MPPED2, KNL1, RBM5, BLK, WNT7B, MTMR9, SOX7, BMP2, SPI1, GRIK1, ACVR2A, FNDC3B, BARHL2, BMP4, SLC17A1, CDHR4, TPI1, EGR3, APOE, NAGA, BMP3, DOCK9, CD55, NUP160, KAT5, CYP26A1, CALN1, LRIT2, KAZALD1, GNPDA2, ZKSCAN8, PLEKHA1, TMEM161B, H2BC3, H1-4, CSRNP3, FBXO7, ZKSCAN3, PDE11A, GALNT15, WNT3, PTPN5, MADD, GJD2, RAPSN, RBX1, SLC16A1, RBFOX1, CARMIL1, POU6F2, CELSR3, NFIA, TMEM98, BANK1, CDHR1

Column: EMS85881-supplement-Supplementary_Tables_1_26.xlsx-Table_S24-Nearest_Gene
Caption: We found associations for 438 discrete genomic regions (Figure 1, **Supplementary Table 1**)
Genes (7): TRIM66, ABCC6, TRPM1, IGSF21, CARMIL1, POU6F2, ALKAL1
